Source: Rummagene, which extracts columns of genes from supplementary tables. Genes are given as human symbols even where the study used another organism, and not in the table's order.

Genes (14): PPP2R5C, SFMBT2, CLEC11A, PKIA, ZNF569, EMX1, SP9, CD1D, CYP26C1, ST8SIA1, NDRG4, ABCB1, BMP3, ELMO1
Column: v1.xml-Table_2-Unnamed_0; v1.xml-Table_3-Unnamed_0

Paper: PMC6239895
